Paper: PMC4654814
Gene lists read by software from the paper's tables and supplementary files (Rummagene). Names were converted to human gene symbols, whatever the organism studied; row order is not kept.

Column: 13104_2015_Article_1665.nxml--Symbol
Caption: MLPA was performed using the MRC-Holland SALSA MLPA P**3**  Reverse Cholesterol Transport (RCT) pathway genes selected for analysisSRBIAPOC3APOA1APOEPLTPLIPCLCATAPOA4LPLLIPGLDLRCETPAPOA5APOBABCA1APOC2
Genes (15): CETP APOA5 LIPG LPL LDLR LIPC APOC2 APOA1 LCAT APOE APOA4 APOC3 APOB ABCA1 PLTP
